Paper: PMC5947619
Source: Rummagene, which extracts columns of genes from supplementary tables. Genes are given as human symbols even where the study used another organism, and not in the table's order.

Column: TERM-12-e2099-s001.docx-0-Gene
Caption: reverse transciption–PCR was performed as previously described (Kingham et al., 2014). Please see the **Supporting Information**  Figure S1. Immunohistochemical analyses demonstrate the specificity of the human nuclear antigen antibody. Longitudinal sections through transplanted biodegradable conduits seeded with rat Schwann cells (A), hESCs (B) or differentiated NCCs (C) were stained with the HNA antibody employed in this study. HNA positive cells are only observed in conduits seeded with hESCs (B, arrows) or NCCs (C, arrows) thus demonstrating the specificity of the HNA antibody towards cells of human origin. No cross reactivity is observed in the conduit seeded with rat Schwann cells (A). Dashed lines demarcate the conduit walls. Scale bar: (A – C) 500 μm. Abbreviations: hESC, human embryonic stem cells; HNA, human nuclear antigen; NCC, neural crest cells; SC, Schwann cells. Table S1. Oligonucleotide sequences and amplicon sizes used in this study  Click here for additional data file
Genes (13): ANGPT1, ATF3, BDNF, GAL, GAP43, GAPDH, GDNF, IGF1, NGF, NTF3, SPRR1A, TUBB3, VEGFA
